Paper: PMC8513303
Gene lists read by software from the paper's tables and supplementary files (Rummagene). Names were converted to human gene symbols, whatever the organism studied; row order is not kept.

Column: 12935_2021_Article_2226.nxml--Gene
Caption: database was used to analyze the mRNA expression levels of Eph/Ephrins in LUAD (Fig. **1**)  Datasets of Eph/Ephrins in lung cancer (Oncomine)EPHA1EPHA2EPHA10EFNA1EFNA3EFNA4EPHB1EPHB2EPHB3EPHB4EPHB6EFNB1EFNB2EFNB3
Genes (14): EFNB3 EPHB2 EFNB1 EFNB2 EPHB1 EPHA10 EFNA4 EFNA1 EPHB4 EPHB3 EPHA2 EFNA3 EPHB6 EPHA1
